Paper: PMC4741908
Gene lists read by software from the paper's tables and supplementary files (Rummagene). Names were converted to human gene symbols, whatever the organism studied; row order is not kept.

Column: oncotarget-06-36955.nxml--Gene
Caption: (age at onset for SAD patients and age at examination for control subjects) (Table **2**)  Association of sporadic Alzheimer's disease risk with candidate SNPs reported in European descent among Chinese subjects in the discovery setP valueCR1BIN1INPP5DMEF2CHLA-DRB5-HLA-DRB1CD2APMTHFD1LNME8ZCWPW1EPHA1PTK2BCLUMS4A6AMS4A4AGAB2PICALMSORL1FERMT2SLC24A4ABCA7PVRL2TOMM40CD33
Genes (23): ABCA7 BIN1 CD2AP CD33 CLU CR1 EPHA1 FERMT2 GAB2 INPP5D MEF2C MS4A4A MS4A6A MTHFD1L NECTIN2 NME8 OCA2 PICALM PTK2B SLC24A4 SORL1 TOMM40 ZCWPW1
